Paper: PMC7686978
Gene lists read by software from the paper's tables and supplementary files (Rummagene). Names were converted to human gene symbols, whatever the organism studied; row order is not kept.

Column: JCMM-24-12667-s007.docx-0-Gene_symbol
Caption: AS by normalizing to GAPDH. The primer sequences for AS are illustrated in Table **S1**  Table S1  Click here for additional data file
Genes (13): CD47 EVI5L CAST NOVA1 SEC16A SORBS2 DAZAP1 SORBS1 CLSTN1 KIF1B QKI MAP3K7 HNRNPL

Column: JCMM-24-12667-s011.docx-0-Gene_symbol
Caption: comparable, the Cox regression model was also developed based on 60‐gene expression data (Table **S5**)  Table S5  Click here for additional data file
Genes (56): AKR1B1 APOD LOX MAGEL2 PTPRD FAAH ETV2 INCENP IQCC MATN3 TFPI BEX3 MYL4 LDB2 PDGFRL NT5E TMEM45A ZBTB7A ACKR3 GPR173 TRIM25 IQCJ ECH1 CYTL1 MEF2B KCND2 AXL ITPRIP FAM241A C1QL2 FEM1A PLOD2 ZNF22 GLT8D1 ARMH4 OSBPL9 SNCG GH2 FGF1 OR10A5 TREML4 SPARC SRPX2 MKNK2 DEFB113 TNP1 GPX3 VCAN PATJ LIN7A GPR42 ZNF101 ACSS3 SACK1G ZFYVE27 EVX2

Column: JCMM-24-12667-s013.docx-0-Gene_symbol
Caption: with favourable prognosis, and NOVA1 and QKI were significantly associated with poor prognosis (Table **S7**)  Table S7  Click here for additional data file
Genes (10): DAZAP1 HNRNPL PRPF3 YBX1 NOVA1 HNRNPK HNRNPM SRRM1 CHERP QKI

Column: JCMM-24-12667-s010.docx-0-Symbol
Caption: value <0.01, a Cox regression model based on 60 AS events were established (Table **S4**)  Table S4  Click here for additional data file
Genes (60): RGS10 C1QC TET2 METTL23 TARBP2 ACTMAP TLE1 YIPF2 MYO5C CMIP HDDC2 SIDT2 CLSTN1 ZC3H14 SRSF7 YWHAZ ABL2 ENTPD6 GTF2I ERAP1 RPS6KA4 USP38 APP CLDN11 ZDHHC24 MIA2 MMAB THOC3 ZBTB25 MPRIP SULF2 KIAA1217 SLC25A35 CHD6 ROMO1 CBX7 ZNF286A PACSIN2 UMPS DVL1 WDSUB1 RPL13 PPIP5K1 ANAPC13 RAP1B SHC1 BICD2 IMPA2 CCDC50 LRFN4 FNBP1L RNPS1 THRA ZNG1E ATP2C1 SEC31A MS4A6A NDRG3 ZFYVE28 CLK3

Column: JCMM-24-12667-s012.docx-0-Gene_name
Caption: 3A and 5 hub genes with 9 unfavourable prognostic AS events (Figure 3B; Table **S6**)  Table S6  Click here for additional data file
Genes (10): CD47 SORBS1 CLSTN1 CAST SEC16A SORBS2 EVI5L SEC31A MAP3K7 KIF1B
